Paper: PMC7555005
Source: Rummagene, which extracts columns of genes from supplementary tables. Genes are given as human symbols even where the study used another organism, and not in the table's order.

Column: life-10-00156.nxml--Protein
Caption: Information about all the proteins described in this section is summarized in **Table 1**  Functional mammalian amyloids considered in this reviewPeptide hormonesPMEL17CPEB3FXR1Zona pellucida proteinsRIP1 and RIP3MBP-1CRESSperm acrosomal matrix (AM)PAPMAVSFibrinTIA-1
Genes (7): TIA1, HIVEP1, MAVS, CPEB3, FXR1, PMEL, CST8
